Paper: PMC5504603
Source: Rummagene, which extracts columns of genes from supplementary tables. Genes are given as human symbols even where the study used another organism, and not in the table's order.

Column: 12974_2017_Article_907.nxml--Unnamed_0; 12974_2017_907_MOESM1_ESM.xlsx-Table_S1-Table_S1_Levels_of_chemokines_and_cytokines_in_serum_of_HSE_and_HSM_patients_and_healthy_controls
Caption: or HSM were analyzed for chemokines and cytokines (n = 8–20). 28 out of **3**  Comparison of chemokines and cytokines, including correlations, in CSF and serum of HSE and HSM patientsCytokineCCL1CCL2CCL3CCL7CCL8CCL11CCL13CCL15CCL17CCL19CCL20CCL21CCL22CCL23CCL24CCL25CCL26CCL27CX3CL1CXCL1CXCL2CXCL5CXCL6CXCL8CXCL9CXCL10CXCL11CXCL12CXCL13CXCL16GM-CSFIFN-γIL-1βIL-2IL-4IL-6IL-10IL-16MIFTNF-α
Genes (35): CCL1, CCL11, CCL13, CCL15, CCL17, CCL19, CCL2, CCL20, CCL21, CCL22, CCL23, CCL24, CCL25, CCL26, CCL27, CCL3, CCL7, CCL8, CX3CL1, CXCL1, CXCL10, CXCL11, CXCL12, CXCL13, CXCL16, CXCL2, CXCL5, CXCL6, CXCL8, CXCL9, IL10, IL2, IL4, IL6, MIF
